Paper: PMC4363084
Gene lists read by software from the paper's tables and supplementary files (Rummagene). Names were converted to human gene symbols, whatever the organism studied; row order is not kept.

Column: v1.xml-Table_1-Symbol
Genes (13): TAP1 HPGD DOK1 OSM CD14 MX1 CD24 CD38 NFIX OXCT2 CXCL8 UPF2 SIGLEC12
